Paper: PMC2766374
Source: Rummagene, which extracts columns of genes from supplementary tables. Genes are given as human symbols even where the study used another organism, and not in the table's order.

Column: v1.xml-Table_1-Unnamed_1
Genes (21): HTR3D VASH2 KCTD3 HTR3E AP2M1 ANGEL2 RPS6KC1 KCNK2 SMYD2 ESRRG SPATA17 GPATCH2 HTR3C PROX1 LYPLAL1 RRP15 USH2A TGFB2 PTPN14 DVL3 EIF2B5
